Source: Rummagene, which extracts columns of genes from supplementary tables. Genes are given as human symbols even where the study used another organism, and not in the table's order.

Genes (9): GAPDH E2F8 E2F6 E2F2 E2F7 E2F1 E2F4 E2F5 E2F3
Column: 12920_2023_Article_1470.nxml--Genes
Caption: Shanghai Bayley Biotechnology Co., Ltd. (Shanghai, China). The oral squamous cell carcinoma cell lines SCC**1**  Primer sequences of E2Fs and GAPDH for qRT-PCRE2F1E2F2E2F3E2F4E2F5E2F6E2F7E2F8GAPDH

Paper: PMC9976507
